Paper: PMC12541858
Gene lists read by software from the paper's tables and supplementary files (Rummagene). Names were converted to human gene symbols, whatever the organism studied; row order is not kept.

Column: tlcr-14-09-3659.nxml-Table_5-Driver_mutation
Genes (8): MET, EGFR, RET, ROS1, ERBB2, KRAS, BRAF, ALK
